Paper: PMC11317564
Source: Rummagene, which extracts columns of genes from supplementary tables. Genes are given as human symbols even where the study used another organism, and not in the table's order.

Column: pnas.2403770121.sapp.pdf-1-Gene
Genes (25): PPM1H BMAL1 RAD18 PKP4 E2F8 CLOCK NCK1 PER2 PER1 BCHE PHTF2 SNCAIP PPARA OXTR ASB4 LGI1 TRPS1 NAMPT ITGA9 PTPRT EDIL3 FUT4 CRY1 NEK1 ACO1

Column: pnas.2403770121.sapp.pdf-2-SOCS5
Genes (31): ATF5 DUSP22 SCD SLC2A2 PCK2 HMGCR OSBP GCK FGF21 PDK4 USP24 GPAM ELOVL3 AIFM1 TNFRSF10B MCL1 DGAT1 IRS2 PAIP1 FASLG FDFT1 WEE1 POFUT1 NR0B2 ATG14 ANGPTL4 CHEK1 NOD2 CPS1 TEF ROCK2

Column: pnas.2403770121.sapp.pdf-3-INSR
Genes (8): LIPC BAX DAG1 KLF5 IGFBP1 PAIP1 MMUT GAPDH
